Paper: PMC8052288
Source: Rummagene, which extracts columns of genes from supplementary tables. Genes are given as human symbols even where the study used another organism, and not in the table's order.

Column: mmc4.xlsx-PAF_DREAM_targets_H1792-Unnamed_1; mmc4.xlsx-PAF-DREAM-Lung_Poor_Survival-Unnamed_2
Caption: enriched both in mouse and human PAF-activated gene sets (Figures 4B–4D; Tables S2 and **S3**)  Table S3. PAF-DREAM targets and their correlation with poor clinical outcomes in LUAD, related to Figure 4
Genes (428): LDLR BRCA1 SLC25A36 CTDSPL2 PBK BLM METTL4 PRKDC RDX CCNF ABCB10 DCK CCDC77 HNRNPR CEP55 KNTC1 AURKB NCAPD3 DSCC1 CWC27 PTBP2 H4C8 RFC5 KIF22 DHFR ABHD2 TCERG1 PKMYT1 SMC5 ATF4 GTSE1 TTF1 ARL6IP1 UACA MTF2 POLR1F UBE2C POLA1 CDKN3 SMC3 SCLT1 UBR7 E2F8 UTP15 SPC24 ARHGAP11A INCENP NIPBL AHCTF1 CENPA CKAP2 MKI67 C5orf34 MSH2 ORC6 FAM111A NUFIP2 NUCKS1 TRIP13 WRN ZWILCH ATAD2 NCAPG DLGAP5 RIF1 GMNN HMMR MCM10 CEP97 GINS4 PNN MIS18A E2F2 RFC4 CENPK KIF11 BUB1B GINS2 NPAT LBR CENPL FAR1 NDC80 KIF18A RAPGEF6 UCHL5 MAD2L1 IFT80 DARS2 NUF2 HMGB2 NOP58 EHBP1 BIRC6 TAF5 BRIP1 FAM111B KPNA3 ARRDC3 RAD51AP1 HNRNPA2B1 ZNF100 MND1 HAUS6 CBX5 BIRC5 RNPC3 SPAG5 MCM5 FANCI USP53 SKA3 EFHC1 NUP35 TACC3 XRCC2 FAM76B CCNB1 ESCO2 THOC1 NUP155 POC5 CDC25C EIF3A CKS2 ARL13B STIL CAND1 SMC2 BRIX1 SLC1A4 RMI1 TTF2 CKAP2L PRC1 NEDD1 DBF4 GEN1 RBL1 PLK4 SUZ12 HSP90AA1 BUB3 CPAP SASS6 SACK1D RTKN2 OBI1 CDC25A MYBL2 IPO11 CENPQ PCNT XRCC4 SKA1 IQGAP3 ERCC6L E2F7 PLK1 CCDC14 DDX10 TCF19 SMC6 ALMS1 CDCA7 NAA15 DNA2 ANAPC1 ZNF138 DNAJC9 WDR76 CNOT1 STK17B DCLRE1C PRIM1 RTTN ALG10 NASP RAD18 GINS1 EXO1 ABCE1 KCTD9 OPA1 NAPEPLD GTPBP2 RFC3 KIF20B CDCA2 TIPIN TRIM37 FAM161A NCBP1 SP4 GPR137C PALB2 ZNF684 BUB1 ASF1B HELLS NCAPH TMPO KIF2A DDX21 SMARCA5 PCNA CEP135 WDR62 LIN9 SRSF2 RRM2 ERI1 BARD1 CDCA5 MSH6 FANCA SHCBP1 EIF4E ZWINT RAD51 USP37 AFG2A MMS22L ATF2 CDC6 KPNA2 SENP1 KIF20A ECT2 TOP2A SUV39H2 WDHD1 E2F1 NRGN LIN54 SKP2 ANLN ANP32E FEN1 AGPAT5 DSN1 CEP192 KIF24 FANCM POLE2 POU2F1 ATAD5 DTL KIF2C NOC3L FIRRM CEP152 RFC1 AARS1 SMC4 PDS5B BRCA2 PPAT KIF15 NUP153 DZIP3 CEP57L1 WEE1 MIS18BP1 ASPM HEATR1 ANKRD17 CDC7 RACGAP1 TAF1A MSH3 NUSAP1 SMCHD1 FANCD2 EME1 STAG1 ORC3 CKAP5 TRIM59 TOPBP1 NCAPD2 SMC1A DEPDC1B KIF18B TROAP CCNA2 C18orf54 LMNB1 GPSM2 NEIL3 DEPDC1 TOR1AIP1 MCM6 RRM1 PSIP1 HNRNPH1 HMGB1 CASP8AP2 ORC1 CCNB2 KIF4A NUP50 OIP5 SYNCRIP HLTF HMGB3 MCM4 NUP107 MTBP ZW10 PRR11 RMI2 ZNF714 APOBEC3B CEP57 CENPO SRSF7 AHI1 MNS1 GPR19 SRSF1 RAD21 ZNF92 MCM3 RFWD3 ZNF146 CENPF CCDC18 BCLAF1 CDC20 ZNF107 CDK1 CIT CKLF FIGN KIF14 CENPE AURKA PIGA MELK FIGNL1 PEX3 TPX2 G2E3 HAT1 DEK MPHOSPH9 FBXO5 MASTL DBP DCLRE1A USP1 DCP2 NUP43 CHAF1A SPC25 LRR1 ZNF367 C4orf46 CLSPN ATF7IP CSE1L UBE2T ZMYM1 NUP160 SAXO6 HJURP ZRANB3 RECQL4 TUBD1 GSTCD TTK POLD3 POLQ ESPL1 PHTF2 GINS3 PRIM2 MCM8 CDC45 NUP205 TK1 RAD54B HROB VRK1 EXOSC9 CDCA3 EZH2 SPAG9 CCDC15 ORC2 PRKAA1 ZNF680 GAS2L3 RSRC1 ZNF85 PSMC3IP GPD2 LRRCC1 CENPW HAUS3 SRSF10 SUPT16H MYBL1 ZNF518A JUND SLC38A1 PBRM1 DDX46 DHX15 CENPN NCAPG2 KIFC1 RAD54L STMN1 CBX3 CHEK1 FANCB CCDC150 CDCA8 PIF1 DIAPH3 ARID2 R3HDM1 CEP78 FOXM1 NEK2 ZNF24

Column: mmc4.xlsx-PAF_DREAM_targets_KP-Unnamed_1
Genes (47): TACC3 PLK1 KIF20A DIAPH3 CDC20 KIF22 SHCBP1 KIF4A NEK2 MKI67 MELK ESPL1 SPAG5 SACK1D ECT2 PBK GADD45A TOP2A TPX2 KIF2C CKAP2L DEPDC1 CDCA2 KIF11 BUB1 RACGAP1 ARRDC3 FOXM1 BIRC5 PRC1 NCAPD2 CDCA3 KIF15 AURKB DLGAP5 UBE2C IQGAP3 CENPF INCENP NUF2 GTSE1 CENPE CCNB1 KIF18B KIF14 HMMR AURKA

Column: mmc4.xlsx-PAF-DREAM-Lung_Poor_Survival-Unnamed_5
Genes (452): PAWR ZSCAN5A SAP30 WDR62 ERN1 SPC25 TPRKB DUSP9 ESM1 ELOVL4 WARS1 PIMREG GPD2 KMT5A ZNF248 DNM1L PPIA NTAQ1 NME1 NCAPG2 TMEM38B MRGBP SLC16A3 CENPN DLGAP5 PPAT ERCC6L CCDC93 RNMT PTTG2 CCNB1 CDC25C RBL1 CMAS KIF14 HCCS CCNA2 DTYMK TWF1 NBN GINS3 MFSD12 SYNCRIP NEMP1 PHF10 PSMD12 CARHSP1 NRAS ACD CLPB KIF15 FOXG1 STRN4 PVR RAD51AP1 TOMM40 DNAJA1 HDGFL3 CENPQ SOD2 HAUS3 HJURP NABP2 R3HDM1 CCL7 CSNK1D MRPL19 FASTKD4 DDA1 YEATS4 SNRPA1 ATAD2 PGM3 EXOSC2 FCHO1 SLC2A1 HMMR PFN2 SMNDC1 NETO2 SEPHS1 CDKN2C SKA1 KIF4A SNRPB TMEFF1 SSX2IP RAB22A WASF1 MRPL42 PSME3 TUBA3C DARS1 RFC2 GTSE1 ANKLE2 H2AZ1 PSAT1 CD70 TRIP13 SLC25A10 SEMA3A SLC38A1 COA1 FIP1L1 POMT2 MCM4 CKS2 VEGFA CDCA3 NOLC1 GLMN BUB3 XRCC3 MRPL13 CPT1A DNAJC9 PDCD2 MCM10 UBE2D1 PRR7 ORC1 HELLS TACC3 H2BC9 TROAP TUBA4A AURKB PNP ERO1A KIF20A GINS4 GPR19 AP2S1 GAPDH ARTN TFG RGS20 HMGB2 GGH PRKDC CDT1 CENPF TIMM8A CENPM MAGOHB KPNA2 CDC20 YKT6 CDC25A KNTC1 AK4 CDC27 H2BC11 NMU ACTR3 EIF4A3 MTHFD2 PAX8 CHEK1 DSN1 NCAPD2 AURKA GPSM2 MRPL12 KIF23 UBE2V2 NUDT3 DBF4 DSP GSS WAPL NUP62 PLOD2 IPO5 RECQL4 LDHB SMC6 RASAL2 TNNT1 MYBL1 ENPP1 CDCA8 PLIN2 RPP25 PKP2 MTF2 KAZALD1 TTF2 ACP1 DENND1A CIAO1 MCM5 WDHD1 TEAD4 MYO7A TBC1D31 SNCG BRCA2 UBE2C ATG5 KRR1 TYMS KCTD5 PRPS1 MAPKAPK5 ASPM NDUFA9 PA2G4 MTIF2 PARPBP DGUOK MYRF EGLN3 H2AX MIF TUBA4B VRK2 MYBL2 TPX2 FANCA MTCH2 BPNT2 AFP ITCH CDC7 PRMT1 SRM MAGEA6 RTCA CCNE1 FBXO11 NCBP1 RIPK2 POLR3G EIF4E2 BIRC5 ANGPT2 MUC16 PTBP3 NEK2 CENPA PRKAA2 NCAPG FUT9 RFC3 TUBA3D ADRM1 UBAC1 DTL MOB1A CDKN3 YME1L1 PCLAF TTC38 RACGAP1 MCM6 CENPI CCDC59 HK2 PSMB2 TCP1 IL2RA JPT1 UBE2N LDHC CAD SNX7 F12 UBA6 BRIP1 PSRC1 GPR37 PTTG1 MAP6D1 FANCI GCFC2 LSM4 GOLT1B POLE2 HBS1L TTK UGT8 RIF1 IL18RAP SLC9A2 QSER1 GABPB1 CCT5 KRT8 PAICS CALM3 MPHOSPH9 GNAS GCH1 NEIL3 NDC80 NCAPH ARPP19 ZWINT KIF2C SS18 DEPDC1 CDK1 PGK1 CMC2 SPAG5 KLC1 RALA CENPU COMMD8 STC1 SNX6 CKAP2 BUB1B PPID NUSAP1 PYGL TEX30 GINS1 PSMA5 RAD54L SHCBP1 PPM1G HDAC2 COL2A1 FOXM1 PNKP CDYL CBS PBK SLC16A1 KIF18B TOP2A PRIM1 E2F8 PFKP STEAP1B SLC7A5 EIPR1 MED8 CDK5R1 SZRD1 LMNB1 WDR76 TWSG1 GNAI3 RFC4 AGPAT5 PMAIP1 MAD2L1 CENPE EIF5B ATP2B1 LRFN4 TSR1 RUVBL2 LRIF1 CCNE2 CDC6 ADM YEATS2 H2AC11 CTSV PPARD WDR43 PSMA7 HMGA1 CBX5 RECQL CDKN2D MKI67 TFDP1 OIP5 C6orf120 KIF2A CDKN2A IGF2BP3 GMFB CCNB2 TUBG1 NUP210 PPP2R3C TAF7L PITX1 CEP55 ZWILCH XPNPEP1 CSE1L NUP37 SEC23A SFXN1 PCNA LRPPRC DR1 EZH2 UBE2S FAM216A DCK THOP1 IL1RAP STC2 SMC2 PPFIA1 SLBP RC3H2 TFPT PLK4 KIF18A CEP43 RAN EIF4EBP1 PCMT1 HAT1 GINS2 SRD5A1 CDC45 HEXIM1 MELK INTS13 TK1 ARFGEF2 RRM2 PPIF PRC1 APOBEC3B SCD ELOVL6 KLHL5 BUB1 PRIM2 SAR1A CNOT9 KIF11 FBXO5 VANGL1 MSH6 UBE2K EXO1 STMN1 ACOT7 MTPAP PHTF2 AP2B1 CORT MMP12 NSD2 NCAPD3 ARL4D CHRNA5 DNA2 FKBP4

Column: mmc5.xlsx-LUAD_TCGA_PanCancer_Atlas-Table_S4_Coexpression_of_PAF_and_PAF-DREAM_target_genes
Caption: co-expression of PAF with the DREAM complex target genes in LUAD patients (Figure S4B; **Table S4**)  Table S4. Co-expression of PAF and PAF-DREAM targets, related to Figure 4
Genes (42): KIF14 PLK1 IQGAP3 TPX2 TOP2A KIF11 CDCA2 CENPE AURKA PRC1 DEPDC1 CENPF DLGAP5 BIRC5 BUB1 HMMR NEK2 KIF20A ESPL1 KIF18B KIF15 CCNB1 SPAG5 CKAP2L CDCA3 NUF2 FOXM1 SACK1D KIF4A ECT2 RACGAP1 CDC20 GTSE1 DIAPH3 KIF2C AURKB MKI67 NCAPD2 MELK UBE2C PBK TACC3

Column: mmc5.xlsx-LUAD_TCGA_Nature_2014-Table_S4_Coexpression_of_PAF_and_PAF-DREAM_target_genes
Caption: co-expression of PAF with the DREAM complex target genes in LUAD patients (Figure S4B; **Table S4**)  Table S4. Co-expression of PAF and PAF-DREAM targets, related to Figure 4
Genes (42): CENPE NEK2 HMMR KIF4A KIF20A GTSE1 PBK CDCA2 KIF18B KIF2C AURKB ECT2 CKAP2L ESPL1 CCNB1 KIF14 TPX2 CENPF SACK1D SPAG5 FOXM1 MKI67 CDC20 PRC1 PLK1 DEPDC1 RACGAP1 KIF15 BUB1 BIRC5 NUF2 SHCBP1 DIAPH3 AURKA MELK UBE2C IQGAP3 KIF11 DLGAP5 TOP2A TACC3 CDCA3
